Paper: PMC8748498
Source: Rummagene, which extracts columns of genes from supplementary tables. Genes are given as human symbols even where the study used another organism, and not in the table's order.

Column: 41467_2021_27639_MOESM9_ESM.xlsx-ac-ubi-unmod_K_pairs-Gene_names
Caption: Supplementary Dataset 6
Genes (128): HNRNPK DUT ANXA5 PLS3 PDLIM5 SRSF3 TMSB4X PPM1G HNRNPA0 CBS PSMD4 EIF4G1 HMGN2 NSFL1C YWHAE LDHA MYH9 FDPS MPHOSPH6 CALD1 HNRNPL TUBB TMSB10 SRP9 PGK1 PRDX1 PKM SUB1 RPL7A S100A6 BCLAF1 RPL17 RANBP1 CACYBP ACTR3 DNAJA2 SAE1 THUMPD1 PEX19 TKT RAN RPL26 CCT4 TRIM28 CFL1 CAP1 HSPB1 TCP1 KRT18 CCT6A NSUN2 NPM1 SUMO3 NQO1 SCP2 ENO1 FLNA KRT8 TBCA EDF1 RPS8 BASP1 SSB KHSRP HSPA4 NAA50 ALDOA DNAJC8 NUCKS1 PTGES3 LMNA KRT17 DBI RPS17 TARS1 PFN1 DSTN LASP1 EEF2 HNRNPM HMGN5 NME2 PSMC3 FASN PSMA4 HSPA8 PTMS PTMA CCT8 RPL18A VIM RPL5 GAPDH RPL11 SET HNRNPA2B1 LMNB1 CSRP1 SNCG SERBP1 KRT7 ACTN4 PPIA PML FUBP1 HDGF RPS10 XRCC5 DNAJA1 CTTN FHL3 NACA PSIP1 LDHB RPLP2 RAD23B EIF4A1 TOP1 NONO HNRNPA3 H4C1 SF3B1 S100A4 HNRNPU SUMO2 RPS20 HNRNPC S100A11

Column: 41467_2021_27639_MOESM8_ESM.xlsx-DDA-Gene_names
Caption: Supplementary Dataset 5
Genes (44): PSMB6 PSMB8 PSMB1 PSMA6 PSMB2 PSMC4 PSMD5 PSMD14 PSMC1 PSMB4 PSMG4 PSMB5 PSMC5 PSMG1 PSMD6 PSMA4 PSMD4 PSMD11 PSME1 PSMB3 PSMC6 PSMG2 PSMA3 PSME2 PSMD3 PSMC2 PSMD12 PSMD8 PSMA5 PSME3 PSMD2 PSMA1 PSMD13 PSME4 PSMB7 PSMD9 PSMA7 PSMC3 PSMD7 PSMA2 PSMG3 PSMD1 PSMB9 PSMD10
